Source: Rummagene, which extracts columns of genes from supplementary tables. Genes are given as human symbols even where the study used another organism, and not in the table's order.

Genes (7): ALDH3B1, EXOC6B, INPP5B, RPL15, SH3BP1, SLC16A1, ZNF384
Column: v1.xml-Table_2-Gene

Genes (55): ADGRE3, ALDH3B1, ALG5, ARFGAP2, ARRB2, ATP6AP1, BLMH, BRI3BP, CA1, CA2, CD69, CEMIP, CLCN4, COL5A3, CORO7, CRIP2, DBT, DENND4A, DNMT1, ELMO2, EPRS1, EXOC6B, FERMT2, FNTB, GFPT1, GSS, HMOX1, IGF2, INPP5B, LAMA4, MEAK7, MPI, MXRA5, NAA35, NUDT5, OPLAH, PABPC1, PABPC4, PIK3R6, PIP4K2C, PLAT, PLCB4, RCAN2, RNASEH2B, RPL15, SH3BP1, SIKE1, SLC16A1, SLC25A46, SLC9A1, SQSTM1, TFAM, TMEM165, VCAN, ZNF384
Column: DataSheet1.docx-0-Gene; Table1.xlsx-Sheet1-Gene

Paper: PMC13630672
